Source: Rummagene, which extracts columns of genes from supplementary tables. Genes are given as human symbols even where the study used another organism, and not in the table's order.

Genes (844): A1CF, ABCA13, ABCA4, ABCA6, ABCA9, ABCC12, ABCC6, ABCC8, ABI3BP, ACACB, ACSL5, ACSM3, ACTN2, ADAM12, ADAM28, ADAM33, ADAM8, ADAMDEC1, ADAMTS12, ADAMTSL3, ADCY5, ADCY6, ADD2, ADGRD1, ADGRD2, ADGRE1, ADGRG5, ADGRG7, ADH1A, ADH4, ADH6, ADRA1A, AFF3, AGR2, AGTR1, AHCYL2, AIM2, AJAP1, AKAP12, ALB, ALDH1A1, ALDH6A1, ALDOB, AMPD1, ANG, ANGPTL3, ANK2, ANKRD18B, ANKRD40CL, ANKUB1, ANLN, ANO1, ANO4, ANO5, ANOS1, ANPEP, ANXA13, AOC1, AOX1, APLP1, APOBEC4, AQP4, AQP7, AR, ARHGAP18, ARHGAP44, ARHGAP6, ARHGDIG, ARHGEF38, ARPP21, ARSD, ARSL, ARX, ASB5, ASXL3, ATOH8, ATP1A2, ATP7B, ATP8B1, AVPR1B, AZGP1, B3GAT1, B3GNT7, B4GALNT1, BCAT1, BCL2L14, BCL2L15, BEND6, BGN, BIRC5, BLACAT1, BRDT, BUB1, BUB1B, C10orf90, C12orf56, C19orf81, C1QTNF6, C1QTNF7, C2orf72, C3orf18, C4BPB, C4orf51, C5orf46, C6, C7, C9, C9orf152, CA1, CA8, CA9, CAB39L, CABYR, CACNA2D2, CADM2, CADPS, CAGE1, CAPN13, CAPN9, CARNS1, CARTPT, CASQ2, CCDC194, CCDC196, CCDC33, CCKBR, CCL3L1, CD300LG, CD86, CDC20, CDC25B, CDC45, CDCA2, CDCA3, CDH13, CDH24, CDH26, CDH3, CDHR3, CDHR5, CDK1, CDKN3, CDX2, CECR2, CELA2A, CELA3B, CELF3, CENPA, CENPE, CENPF, CEP55, CFAP221, CFAP251, CFAP47, CFAP91, CFAP99, CFTR, CGNL1, CHGA, CHIT1, CHRFAM7A, CHRM2, CHRNA1, CHRNA7, CHRNA9, CHST1, CIB4, CILP2, CIMAP3, CIP2A, CKAP2L, CKMT2, CKS1B, CLCA2, CLCNKA, CLDN16, CLEC19A, CLEC3B, CLEC5A, CLMN, CLXN, CNDP1, CNKSR2, CNTD1, CNTN3, CNTN5, CNTNAP2, COBL, COCH, COL11A1, COL12A1, COL14A1, COL22A1, COL24A1, COL27A1, COL2A1, COL4A3, COL5A1, COL7A1, COX6B2, CPED1, CPM, CPNE6, CPS1, CREB3L1, CREG2, CRISPLD2, CSAG2, CSAG3, CTNNA2, CTSC, CTSE, CUX2, CXCL1, CXCL6, CYFIP2, CYP17A1, CYP27B1, CYP3A5, CYP4A11, CYSTM1, DCC, DCSTAMP, DDAH1, DDC, DDIAS, DEFB126, DEGS2, DEPDC1B, DEPTOR, DGKD, DISP3, DLL3, DLX1, DLX4, DLX5, DLX6, DMC1, DMRT2, DNAH17, DNAJC22, DNALI1, DNER, DOC2A, DOK7, DPP10, DPP6, DRC11, DTL, DUSP19, DUSP9, DYNLT2B, ECRG4, EGFL6, EGR2, ELAPOR1, ELFN2, EN1, ENAM, ENPP1, ENPP3, ENPP5, ENTHD1, ENTREP1, EPHA10, EPS8L3, ERBB4, ERP27, ERVMER34-1, ESM1, ESRRG, EVA1A, EXO1, F10, FABP1, FABP3, FABP4, FAM107A, FAM107B, FAM135B, FAM149A, FAM174B, FAM178B, FAM221A, FAM237A, FAM3B, FAM47E, FAP, FAT3, FBN2, FBXL13, FCGBP, FCGR3A, FGB, FGD4, FGF4, FHL1, FJX1, FMO1, FMO5, FMOD, FNDC1, FNDC5, FOXD1, FOXM1, FRMD1, FRMD3, FSIP2, FUT9, FXYD4, G6PC2, GABRA3, GABRB2, GABRB3, GABRD, GABRE, GAL, GALNT12, GALNT15, GALNT16, GALNTL6, GALR1, GARIN1B, GAS2, GATA3, GATM, GBA3, GBGT1, GBP1, GBP5, GBX2, GC, GCLM, GCNT1, GCNT3, GCOM1, GDF9, GFRA2, GGT1, GHRL, GINS1, GJB7, GLDC, GLOD5, GLRA3, GLYATL1, GLYATL2, GMDS, GMPR, GNAO1, GNAZ, GNLY, GOLGA7B, GOLM1, GOLT1A, GP2, GPA33, GPC1, GPC2, GPD1, GPR155, GPR160, GPR17, GPR176, GPRC5B, GPRC5C, GRAMD1B, GRIA2, GRIA4, GRIN2A, GRIN2B, GRIN3B, GRM4, GSTM5, GTSF1, HABP2, HCN1, HEPACAM2, HES2, HEY1, HGD, HHIP, HID1, HIF3A, HJURP, HKDC1, HMGCS2, HNF1A, HNF4G, HNMT, HOXB7, HOXC10, HOXC9, HOXD10, HOXD11, HPN, HRG, HS6ST2, HSD3B2, ICA1, ICAM5, IGF2BP3, IGFBP3, IGFL2, IGFL4, IL12RB2, IL13RA2, IL1RAP, IL1RAPL2, IL24, IL33, IL40, INHA, INHBA, INHBE, INPP5J, INSC, IQCM, IQGAP2, IRX4, IRX6, ISL1, ITGA8, ITIH3, ITIH5, ITLN1, ITM2A, KALRN, KAZALD1, KBTBD12, KCNA2, KCNB1, KCNG1, KCNH7, KCNJ10, KCNJ11, KCNJ3, KCNMA1, KCNQ1, KCNS3, KHDC1L, KIF23, KIF2C, KIF4A, KL, KLF15, KLHDC7B, KLHDC8A, KLHL41, KLK4, LAMA2, LAMC2, LAMP3, LCN6, LEMD1, LEPR, LGALS1, LGALS4, LGI1, LHFPL1, LIFR, LMTK1, LOC100533997, LONRF3, LOXL2, LPIN2, LRAT, LRIG1, LRRC2, LRRC31, LUZP2, LY6E, LY6K, LYLDT1, LYVE1, LYZL4, MACROD2, MAEL, MAFA, MAGED4B, MAGI1, MAGIX, MAL, MAMDC2, MAPK12, MAPT, MASP1, MAT1A, MCM2, ME3, MECOM, MEGF10, MELK, MESP2, MEX3A, MFAP2, MFSD2A, MKRN3, MLIP, MLPH, MMEL1, MMP11, MMP14, MMP17, MMP20, MROH2A, MSC, MT1F, MTBP, MUC1, MUC13, MUC16, MUC2, MUCL1, MUSK, MYL7, MYO18B, MYO1A, MYO3A, MYO5C, MYRIP, MYT1L, NAA11, NCAM1, NCF2, NCMAP, NDNF, NECTIN3, NEFM, NEGR1, NEK2, NETO1, NEUROD1, NIPAL4, NKAIN1, NKAIN3, NKX6-2, NME5, NMUR2, NPR1, NPTX1, NR3C2, NRM, NRSN1, NSG2, NTF4, NTN4, NUDT1, NUF2, NUSAP1, NXPH4, ODC1, OGN, ONECUT2, ORC6, ORM1, OTC, OTP, P2RX3, PACSIN1, PAK3, PARD3B, PAX3, PCDH11Y, PCDH9, PCLAF, PCSK9, PDE1B, PDE1C, PDE2A, PDIA2, PEBP4, PGBD5, PGM5, PHF24, PHOX2B, PI16, PIERCE2, PIGR, PIK3C2G, PIP5K1B, PKDCC, PKIB, PKMYT1, PLA2G2A, PLA2G2C, PLAC8, PLAU, PLCZ1, PLEKHA6, PLEKHB1, PLIN5, PLLP, PLPP4, PM20D1, PMEPA1, PNLDC1, PNLIPRP2, PNPLA7, PODN, PODNL1, POLQ, POU6F2, PPFIA2, PRAME, PRC1, PRDM16, PRKN, PRLR, PROCA1, PROM1, PRR5L, PRSS2, PRUNE2, PSCA, PSG5, PTGES, PTGIS, PTH2R, PTPN5, PTPRB, PTPRH, PTPRJ, PTPRN, PTTG1, RAB11FIP2, RAB17, RAB3C, RAD51AP1, RAD54L, RAP1GAP, RASSF6, RBFOX3, RBM47, RD3, RDH16, RECQL4, REPS2, RERGL, RETNLB, RETREG1, RFLNA, RFX6, RGL3, RGN, RGR, RGS20, RGS5, RGS7BP, RHAG, RHPN2, RIPPLY3, RNF17, ROR1, RORC, RRM2, RSAD2, RUMY2, RUNX3, RYR2, S100P, SACK1A, SACK1E, SBSPON, SCNN1B, SCUBE1, SCUBE2, SDK2, SELENBP1, SEMA3B, SEMA3E, SEMA4G, SEMA5B, SERPINA1, SERPINA9, SGSM1, SH2D5, SH3GL2, SHCBP1, SHROOM3, SIDT2, SIGLEC15, SIK2, SIX1, SLAIN1, SLC12A2, SLC13A3, SLC13A5, SLC16A10, SLC16A7, SLC18A1, SLC1A1, SLC1A2, SLC26A7, SLC28A2, SLC28A3, SLC2A9, SLC38A11, SLC39A5, SLC40A1, SLC41A2, SLC43A1, SLC44A3, SLC44A4, SLC47A1, SLC47A2, SLC4A1, SLC4A10, SLC4A4, SLC5A9, SLC60A1, SLC6A14, SLC6A20, SLC7A14, SLC9A2, SLCO1A2, SLCO1B3, SLCO6A1, SLITRK6, SMIM11, SMIM24, SMIM43, SMKR1, SMOC2, SMPD3, SMPDL3B, SMYD1, SNTB1, SNX10, SORBS1, SORBS2, SORCS1, SP5, SPACA3, SPATS1, SPINK7, SPP1, SRRM3, SRRM4, ST18, ST6GALNAC1, ST6GALNAC2, ST8SIA3, STC2, STMN1, STON2, STRA6, SUGCT, SULF1, SULT1C2, SYBU, SYNE1, SYNPR, SYPL2, SYT4, SYTL2, TAFA2, TAFA5, TBX4, TCEAL2, TCN1, TDO2, TENM2, TESC, TESMIN, TFAP2A, TFF2, TFRC, TG, TGFBI, TGFBR3, TGFBR3L, TJP3, TKTL1, TLCD4, TMC5, TMCC2, TMEFF2, TMEM100, TMEM125, TMEM139, TMEM220, TMEM238L, TMEM26, TMEM45A, TMEM52B, TMEM82, TMPRSS2, TMPRSS3, TNC, TNIP3, TNNI3, TNNT1, TP53TG3D, TPH1, TPO, TRHDE, TRIM31, TRIM36, TRIM40, TRIM50, TRIM73, TRIP13, TRPM3, TSPAN1, TSPAN10, TSPAN8, TTC6, TTLL11, TTLL6, UBE2C, UBE2S, UBE2U, UCHL1, UGT2A1, UGT2B7, UMOD, UNC5CL, USH1C, VAT1L, VEGFD, VGLL1, VSIG1, VSNL1, VSTM2A, VWA5B1, VXN, WDR72, WNK4, WNT3, WNT7A, WSCD1, XRCC2, ZBED3, ZBTB16, ZDHHC19, ZIC1, ZIC4, ZMAT1, ZNF385B, ZNF536, ZNF540, ZP3, ZPLD1
Column: peerj-08-8368-s002.xlsx-LncRNA-The_list_of_Differentially_expressed_lncRNA; peerj-08-8368-s003.xlsx-lncRNA-Univariate_Cox_regression_analysis_results_of_lncRNA_of_the_remaining_80_ESCC_samples
Caption: normal esophageal tissues identified a total of 1662 lncRNAs, 79 miRNAs and 2063 mRNAs (**Table S1**)  The list of differentially expressed lncRNA, miRNA and mRNA  Click here for additional data file

Genes (2032): A1CF, A4GNT, ABCA13, ABCA4, ABCA6, ABCA8, ABCA9, ABCC12, ABCC6, ABCC8, ABCC9, ABCG5, ABCG8, ABI3BP, ACACB, ACADL, ACER2, ACKR1, ACKR3, ACP7, ACSL5, ACSM1, ACSM3, ACSM5, ACSM6, ACTL8, ACTN2, ADAM12, ADAM23, ADAM28, ADAM33, ADAM7, ADAMDEC1, ADAMTS12, ADAMTS20, ADAMTS8, ADAMTSL3, ADCY5, ADCY6, ADCYAP1, ADCYAP1R1, ADD2, ADGRB3, ADGRD1, ADGRD2, ADGRE1, ADGRG2, ADGRG4, ADGRG5, ADGRG7, ADH1A, ADH1B, ADH1C, ADH4, ADH6, ADIPOQ, ADORA2B, ADRA1A, ADRA2A, AFF3, AFM, AGR2, AGR3, AGTR1, AHCYL2, AIM2, AJAP1, AKAP12, AKR1C1, AKR1C8, AKR7A3, ALB, ALDH1A1, ALDH3B1, ALDH6A1, ALDOB, ALKAL2, ALOX15, ALPI, ALPP, ALX1, ALX4, AMBP, AMELX, AMER3, AMHR2, AMIGO2, AMPD1, AMTN, ANG, ANGPTL1, ANGPTL3, ANK2, ANKK1, ANKRD18B, ANKRD30B, ANKRD34B, ANKRD40CL, ANKS4B, ANKUB1, ANLN, ANO1, ANO4, ANO5, ANO7, ANOS1, ANPEP, ANXA10, ANXA13, AOC1, AOX1, APLP1, APOA1, APOA4, APOB, APOBEC1, APOBEC2, APOBEC3B, APOBEC4, APOC1, APOD, APOE, APOH, AQP2, AQP4, AQP7, AR, ARFGEF3, ARHGAP18, ARHGAP44, ARHGAP6, ARHGDIG, ARHGEF38, ARL14, ARPP21, ARRB1, ARSD, ARSI, ARSL, ARTN, ARX, ASAH2, ASB11, ASB5, ASPA, ASPHD1, ASPM, ASXL3, ATOH1, ATOH8, ATP10B, ATP1A2, ATP2A3, ATP4A, ATP4B, ATP7B, ATP8A1, ATP8B1, AURKB, AVPR1B, AXIN2, AZGP1, B3GAT1, B3GNT3, B3GNT6, B3GNT7, B4GALNT1, B4GALNT2, B4GALNT4, BAMBI, BARX1, BASP1, BCAS1, BCAT1, BCL2L14, BCL2L15, BEND6, BEND7, BGN, BHLHA15, BHMT, BIRC5, BNC1, BNIP5, BRDT, BTG4, BTN1A1, BTNL3, BTNL8, BUB1, BUB1B, C10orf120, C10orf90, C12orf56, C14orf180, C16orf89, C19orf81, C19orf84, C1QL4, C1QTNF12, C1QTNF6, C1QTNF7, C1orf210, C2CD4B, C2orf72, C3orf18, C4BPB, C5orf46, C6, C6orf15, C7, C8A, C9, C9orf152, CA1, CA2, CA3, CA4, CA8, CA9, CAB39L, CABP1, CABYR, CACNA1B, CACNA2D2, CACNG4, CADM2, CADM3, CADPS, CADPS2, CAGE1, CALB1, CALHM6, CALN1, CALY, CAPN13, CAPN5, CAPN8, CAPN9, CAPZA3, CARNS1, CARTPT, CASP14, CASQ2, CBX2, CBY2, CCBE1, CCDC110, CCDC154, CCDC160, CCDC177, CCDC185, CCDC190, CCDC194, CCDC196, CCDC198, CCDC33, CCDC68, CCDC74B, CCKAR, CCKBR, CCL14, CCL15, CCL23, CCL25, CCL26, CCL3, CCL3L1, CCL4L2, CCL7, CCL8, CCNA1, CCNB1, CCNB2, CD177, CD200R1L, CD300LG, CD70, CDC20, CDC25B, CDC45, CDC6, CDCA4, CDCA5, CDH13, CDH17, CDH2, CDH24, CDH26, CDH3, CDHR1, CDHR2, CDHR3, CDHR5, CDK1, CDKN3, CDT1, CDX1, CDX2, CEACAM16, CEACAM18, CEACAM20, CECR2, CEL, CELA2A, CELA3A, CELA3B, CELF3, CENPA, CENPE, CENPF, CENPI, CENPW, CEP19, CEP55, CES3, CFAP221, CFAP251, CFAP46, CFAP47, CFAP65, CFAP91, CFAP99, CFC1, CFD, CFHR3, CFHR4, CFTR, CGB5, CGB7, CGB8, CGN, CGNL1, CHAD, CHD5, CHDH, CHGA, CHIA, CHIT1, CHKA, CHODL, CHRDL1, CHRFAM7A, CHRM2, CHRNA1, CHRNA7, CHRNA9, CHST1, CHST2, CHST5, CIB4, CIDEC, CILP, CILP2, CIMAP3, CIMIP1, CIP2A, CKAP2L, CKB, CKM, CKMT2, CKS1B, CKS2, CLCA1, CLCA2, CLCNKA, CLCNKB, CLDN1, CLDN10, CLDN16, CLDN18, CLDN2, CLDN23, CLDN24, CLDN6, CLEC12A, CLEC12B, CLEC19A, CLEC1B, CLEC2A, CLEC2B, CLEC2L, CLEC3B, CLEC5A, CLEC7A, CLIC6, CLMN, CLRN3, CLUL1, CLXN, CMA1, CMTM4, CNDP1, CNGB1, CNKSR2, CNN1, CNR1, CNTD1, CNTN3, CNTN4, CNTN5, CNTNAP2, CNTNAP4, COBL, COCH, COL10A1, COL11A1, COL12A1, COL14A1, COL1A1, COL1A2, COL22A1, COL24A1, COL27A1, COL2A1, COL3A1, COL4A3, COL4A4, COL5A1, COL5A2, COL5A3, COL7A1, COQ8A, COX6A2, COX6B2, CPA2, CPED1, CPM, CPNE6, CPS1, CRACR2B, CREB3L1, CREB3L3, CREG2, CRIPTO, CRISPLD2, CROCC2, CSAG1, CSAG2, CSAG3, CSF2, CSRP3, CST1, CST2, CST4, CST9, CT45A1, CT45A10, CT45A5, CTAG2, CTAGE15, CTH, CTHRC1, CTNNA2, CTSC, CTSE, CTSG, CTXND1, CUX2, CXCL1, CXCL10, CXCL14, CXCL17, CXCL5, CXCL6, CXCL8, CXCL9, CYFIP2, CYP17A1, CYP26A1, CYP26B1, CYP27C1, CYP2B6, CYP2C19, CYP2C8, CYP2C9, CYP3A4, CYP3A5, CYP4A11, CYP4F11, CYP4F2, CYSTM1, DACT2, DAZ2, DCAF12L1, DCC, DCDC2, DCSTAMP, DDAH1, DDC, DDI1, DDIAS, DEFA5, DEFA6, DEFB126, DEFB132, DEFB4A, DEGS2, DEPDC1, DEPDC1B, DEPTOR, DGKD, DGKK, DIRAS2, DISP3, DLG2, DLGAP5, DLL3, DLX1, DLX2, DLX4, DLX5, DLX6, DMBT1, DMP1, DMRT2, DMRT3, DNAH17, DNAJC22, DNALI1, DNASE2B, DNER, DNMT3B, DOC2A, DOK7, DPEP1, DPF1, DPP10, DPP6, DPT, DRC11, DRGX, DSC1, DSC3, DSCAM, DSCAML1, DSPP, DTL, DUOX2, DUOXA2, DUSP19, DUSP26, DUSP4, DUSP9, DYNLT2B, E2F7, ECEL1, ECRG4, ECT2, EDN3, EFCAB12, EFNA2, EGFL6, EGR2, ELANE, ELAPOR1, ELFN2, ELOVL3, EME1, EN1, EN2, ENAM, ENPP1, ENPP3, ENPP4, ENPP5, ENTHD1, ENTPD8, ENTREP1, EPB41L4B, EPHA10, EPHA5, EPHA8, EPO, EPOP, EPS8L3, EPYC, ERBB4, ERFE, ERICH2, ERICH4, ERLN, ERN2, ERO1B, ERP27, ERVMER34-1, ESM1, ESRRB, ESRRG, ETNPPL, EVA1A, EVX2, EXO1, EZHIP, F10, F11, F2, F2RL3, FA2H, FABP1, FABP2, FABP3, FABP4, FABP9, FADD, FADS2, FAIM2, FAM107A, FAM107B, FAM110D, FAM133A, FAM135B, FAM149A, FAM174B, FAM177B, FAM178B, FAM180B, FAM181B, FAM221A, FAM221B, FAM237A, FAM3B, FAM3D, FAM47E, FAM47E-STBD1, FAP, FAT3, FBN2, FBP1, FBP2, FBXL13, FBXO39, FBXO43, FCGBP, FCGR3A, FCN2, FER1L6, FEV, FGA, FGB, FGD4, FGF10, FGF11, FGF19, FGF20, FGF4, FGG, FGL2, FHL1, FHL5, FJX1, FLNC, FMO1, FMO5, FMOD, FNDC1, FNDC5, FOLR1, FOLR3, FOXA2, FOXA3, FOXC2, FOXD1, FOXE1, FOXI3, FOXL2, FOXL2NB, FOXM1, FOXS1, FRG2, FRMD1, FRMD3, FRMD5, FRRS1L, FSCN1, FSIP2, FTHL17, FUT4, FUT9, FXYD1, FXYD4, FZD10, FZD2, FZD4, FZD6, G0S2, G6PC1, G6PC2, GABRA3, GABRB2, GABRB3, GABRD, GABRE, GABRG1, GABRP, GABRQ, GAGE2A, GAL, GAL3ST1, GALNT12, GALNT15, GALNT16, GALNT4, GALNTL6, GALR1, GARIN1B, GAS2, GASK1A, GAST, GATA3, GATA4, GATA5, GATA6, GATM, GBGT1, GBP1, GBP5, GBX2, GC, GCG, GCKR, GCLM, GCNT1, GCNT3, GCNT4, GCOM1, GDAP1L1, GDF10, GDF7, GDF9, GFRA2, GFY, GGT1, GHRL, GINS1, GINS2, GINS4, GIPC2, GJA3, GJB1, GJB4, GJB7, GJD2, GKN1, GKN2, GLB1L3, GLDC, GLOD5, GLP1R, GLP2R, GLYATL1, GLYATL1B, GLYATL2, GLYCTK, GMDS, GMPR, GNAO1, GNAZ, GNG4, GNG7, GNGT1, GNLY, GNMT, GOLGA6L7, GOLGA7B, GOLM1, GOLT1A, GP2, GP9, GPA33, GPC1, GPC2, GPD1, GPER1, GPHA2, GPIHBP1, GPR142, GPR148, GPR152, GPR155, GPR156, GPR160, GPR17, GPR176, GPR20, GPR32, GPR35, GPR50, GPR87, GPRASP1, GPRC5B, GPRC5C, GPRIN1, GPRIN3, GPT, GPT2, GRAMD1B, GREM2, GRIA2, GRIA4, GRIN2A, GRIN2B, GRIN3B, GRIP2, GRM4, GSC, GSC2, GSTA2, GSTA3, GSTM5, GTSF1, GUCA1C, GUCA2A, GUCA2B, GUCY2C, GYS2, H1-4, H1-5, H2AC14, H2AC16, H2AC18, H2AC20, H2AC4, H2AC8, H2BC13, H2BC14, H2BC26, H2BC9, H2BW1, H2BW2, H3C2, H3C3, H3C7, HABP2, HBE1, HCAR1, HCN1, HDC, HDGFL1, HEPACAM2, HEPH, HEPHL1, HES2, HES4, HES7, HEY1, HGD, HHIP, HHLA2, HID1, HIF3A, HJURP, HKDC1, HMCN2, HMGA2, HMGB3, HMGCS2, HMMR, HMX1, HNF1A, HNF1B, HNF4A, HNF4G, HNMT, HOXB6, HOXB7, HOXC12, HOXC13, HOXC6, HOXC8, HOXC9, HOXD10, HOXD11, HOXD12, HOXD13, HOXD8, HOXD9, HPGD, HPN, HPR, HRG, HRH2, HROB, HS6ST2, HS6ST3, HSD3B2, HSPA6, HSPB6, HSPB7, HSPB9, HTR1B, HTR1E, HTR2C, HTR7, IBSP, ICA1, ICAM5, IDO1, IFI16, IFI27, IFI6, IFIT1, IFIT3, IGF2BP3, IGFALS, IGFBP3, IGFL2, IGFL3, IGFL4, IGFN1, IHH, IL11, IL12RB2, IL13RA2, IL19, IL1A, IL1RAP, IL1RAPL2, IL20, IL24, IL33, IL36B, IL36G, IL40, INHA, INHBA, INPP5J, INSC, INSRR, IP6K3, IQCF6, IQCM, IQGAP2, IRX1, IRX4, IRX6, ISG15, ISL1, ISM2, ISX, ITGA8, ITIH3, ITIH5, ITLN1, ITM2A, IYD, JADE1, JAKMIP2, JCHAIN, KALRN, KAZALD1, KBTBD11, KBTBD12, KCNA10, KCNA2, KCNA5, KCNA7, KCNB1, KCNE2, KCNG1, KCNG3, KCNH6, KCNH7, KCNJ10, KCNJ11, KCNJ13, KCNJ16, KCNJ3, KCNK15, KCNK16, KCNK2, KCNK3, KCNK5, KCNMA1, KCNQ1, KCNQ2, KCNS1, KCNS3, KCTD8, KHDC1L, KHDC3L, KIAA1549L, KIAA1958, KIF12, KIF13B, KIF14, KIF18A, KIF18B, KIF19, KIF20A, KIF23, KIF2C, KIF4A, KISS1R, KIT, KL, KLF14, KLF15, KLF9, KLHDC7A, KLHDC7B, KLHDC8A, KLHL32, KLHL41, KLK4, KPLCE, KREMEN2, KRT14, KRT17, KRT20, KRT34, KRT37, KRT4, KRT5, KRT6B, KRT74, KRT75, KRT77, KRT81, KRT82, KRT83, KRT86, KRT9, KRTAP1-5, KRTAP19-1, KRTAP2-3, KRTAP3-2, KRTAP4-1, KRTAP5-4, KRTAP5-5, KRTAP5-6, KYNU, LAMA1, LAMA2, LAMC2, LAMP3, LAMP5, LBX1, LCE1C, LCE1E, LCE1F, LCE2A, LCE2D, LCE3D, LCE3E, LCN10, LCN6, LDB3, LDHD, LEFTY1, LEMD1, LEPR, LGALS1, LGALS4, LGI1, LHFPL1, LHFPL7, LHX2, LHX8, LIFR, LIM2, LIN28B, LINGO4, LIPF, LIPH, LIPJ, LIPM, LKAAEAR1, LMO1, LMOD1, LMOD2, LMTK1, LMX1B, LONRF2, LONRF3, LOXL2, LOXL4, LPA, LPIN2, LRAT, LRIG1, LRIT2, LRRC15, LRRC2, LRRC26, LRRC31, LRRC38, LRRC52, LRRC66, LRRIQ4, LTK, LUZP2, LUZP4, LY6E, LY6H, LY6K, LYLDT1, LYPD1, LYPD8, LYVE1, LYZ, LYZL4, MACROD2, MAD2L1, MADCAM1, MAEL, MAGEA1, MAGEA10, MAGEA11, MAGEA12, MAGEA2, MAGEA3, MAGEA4, MAGEA6, MAGEA9, MAGEA9B, MAGEB2, MAGEB6, MAGEC1, MAGEC2, MAGED4B, MAGI1, MAGIX, MAL, MAMDC2, MAP1LC3C, MAP7D2, MAPK12, MAPK8IP2, MAPT, MAS1L, MASP1, MAT1A, MATCAP2, MBOAT4, MC2R, MCM10, MCM2, MCM7, ME3, MECOM, MEDAG, MEGF10, MELK, MELTF, MEP1A, MESP2, MEST, METTL27, MEX3A, MFAP2, MFSD2A, MFSD6L, MGAM2, MGAT4A, MICB, MISP, MISP3, MKRN3, MLIP, MLN, MLPH, MMD2, MMEL1, MMP1, MMP10, MMP11, MMP12, MMP13, MMP17, MMP20, MMP3, MMP8, MMP9, MMRN1, MND1, MOGAT1, MOGAT2, MOGAT3, MPP4, MRGPRX3, MROH2A, MS4A15, MS4A18, MS4A2, MS4A8, MSC, MSGN1, MSLN, MT-ND5, MT-ND6, MT1A, MT1B, MT1F, MT1G, MT1H, MT1HL1, MT1M, MT4, MTTP, MTURN, MUC1, MUC13, MUC16, MUC17, MUC2, MUC22, MUC3A, MUC5AC, MUC6, MUCL1, MUCL3, MUSK, MYBL2, MYBPC3, MYCL, MYL4, MYL7, MYMX, MYO18B, MYO1A, MYO3A, MYO5C, MYO7B, MYOC, MYOD1, MYORG, MYOZ2, MYRF, MYRIP, MYT1L, MYZAP, NAA11, NAT2, NBPF12, NCAM1, NCAPG, NCAPH, NCF2, NCMAP, NDC80, NDNF, NDST3, NECTIN3, NEFM, NEGR1, NEIL3, NEK2, NETO1, NEUROD1, NEUROG2, NEUROG3, NEXMIF, NFATC2, NGF, NHERF4, NHLH2, NIPAL4, NKD2, NKX1-2, NKX2-1, NKX2-4, NKX2-8, NKX3-2, NKX6-2, NKX6-3, NLRP10, NME5, NMRK2, NMUR1, NMUR2, NOSTRIN, NOX4, NPBWR1, NPC1L1, NPHS2, NPPB, NPR1, NPTX1, NPY, NPY2R, NR0B1, NR0B2, NR1H4, NR1I2, NR2F2, NR3C2, NR4A3, NRAP, NRM, NRSN1, NSG2, NT5C1A, NTF4, NTN4, NTRK2, NUDT1, NUDT11, NUF2, NUSAP1, NWD1, NXF3, NXPH4, OAS2, OBP2A, ODAM, ODC1, OGN, OLFM2, OLFM4, OLR1, OMP, ONECUT2, ONECUT3, OPCML, OPRK1, OR11H4, OR11H6, OR1F1, OR5M11, OR7A5, ORC1, ORC6, ORM1, ORM2, OSBPL7, OTC, OTP, OTX2, P2RX1, P2RX2, P2RX3, P2RY14, P2RY6, PACSIN1, PADI3, PAEP, PAGE2, PAGE2B, PAIP2B, PAK3, PALM2AKAP2, PALM3, PANX2, PAQR8, PARD3B, PASD1, PAX3, PAX4, PAX7, PBK, PBLD, PBOV1, PCDH11Y, PCDH19, PCDH9, PCDHGB1, PCDHGC5, PCK1, PCSK9, PDE1B, PDE1C, PDE2A, PDE4C, PDGFD, PDIA2, PDILT, PDK4, PDPN, PDX1, PDZK1, PDZRN4, PEBP4, PEG3, PF4, PF4V1, PFN2, PGA3, PGA4, PGA5, PGBD5, PGC, PGCKA1, PGF, PGM5, PGPEP1, PHF24, PHGR1, PHOX2B, PHYHIP, PI16, PIERCE2, PIGR, PIK3C2G, PIMREG, PIP5K1B, PIRT, PITX3, PIWIL4, PKDCC, PKHD1, PKHD1L1, PKIB, PKMYT1, PLA1A, PLA2G10, PLA2G12B, PLA2G1B, PLA2G2A, PLA2G2C, PLA2G4E, PLA2G7, PLAAT5, PLAC8, PLAC9, PLAU, PLCB4, PLCH1, PLCXD3, PLCZ1, PLEKHA6, PLEKHB1, PLEKHG4B, PLEKHS1, PLIN1, PLIN4, PLIN5, PLLP, PLN, PLPP4, PLPPR3, PLS1, PM20D1, PMAIP1, PMEPA1, PNLDC1, PNPLA7, PODN, PODNL1, POLQ, POMC, POU3F2, POU3F3, POU4F1, POU6F2, PPARG, PPBP, PPFIA2, PPP1R14C, PPP1R14D, PPP1R1A, PPP1R1B, PPP1R36, PPP1R9A, PPY, PRAME, PRAMEF17, PRAP1, PRDM13, PRDM16, PRKCG, PRKN, PRLHR, PRLR, PROCA1, PROK1, PROM1, PRR11, PRR15, PRR15L, PRR18, PRR20G, PRR5L, PRR9, PRRG3, PRRX2, PRSS1, PRSS2, PRSS33, PRSS56, PRUNE2, PSAPL1, PSCA, PSG4, PSG5, PSG9, PTCHD1, PTF1A, PTGDR2, PTGER2, PTGER3, PTGES, PTGFR, PTGIS, PTH, PTH2R, PTHLH, PTK7, PTPN5, PTPRB, PTPRH, PTPRJ, PTPRN, PTPRN2, PTTG1, PXMP2, QRFPR, R3HDML, RAB11FIP2, RAB17, RAB37, RAB3C, RAB9B, RAD51, RAD51AP1, RAD54L, RAI2, RALGAPA2, RANBP3L, RAP1GAP, RASEF, RASSF6, RBFOX3, RBM47, RBP1, RBPJL, RBPMS2, RCAN2, RD3, RDH16, RECQL4, REG1A, REG1B, REG3A, REG4, RELN, REP15, REPS2, RERGL, RETNLB, RETREG1, RFC4, RFLNA, RFX6, RFX8, RGL3, RGMB, RGN, RGR, RGS1, RGS11, RGS20, RGS5, RGS7, RGS7BP, RHAG, RHOU, RHPN2, RIMS4, RIPPLY3, RNASE10, RNASE4, RNASEH2A, RNF128, RNF17, RNF182, RNF186, ROR1, RORC, ROS1, RPE65, RPL39L, RPRM, RSAD2, RSPH1, RSPO1, RSPO2, RTL4, RTP3, RUMY2, RUMY3, RUMY4, RUNX3, RXFP3, RXFP4, RYR1, RYR2, S100A12, S100A3, S100A7, S100A7A, S100P, S1PR5, SAA1, SAA2, SAA2-SAA4, SACK1A, SACK1E, SAGE1, SAMD13, SAMD5, SBSPON, SCARA5, SCG2, SCG3, SCGB2A1, SCGN, SCN4A, SCN7A, SCNN1B, SCTR, SCUBE1, SCUBE2, SDK2, SDS, SEC14L5, SEC14L6, SELENBP1, SEMA3B, SEMA3E, SEMA4G, SEMA5B, SEMG1, SERPINA1, SERPINA12, SERPINA4, SERPINA5, SERPINA9, SERPINB7, SERPIND1, SERPINE1, SERPINE2, SERPINH1, SFRP4, SFTA2, SGK2, SGSM1, SH2D5, SH3BGRL2, SH3GL2, SHCBP1, SHISA2, SHISA3, SHOX2, SHROOM3, SI, SIDT2, SIGLEC11, SIGLEC12, SIGLEC15, SIK2, SIX1, SIX2, SIX3, SKA1, SKA3, SLAIN1, SLC12A2, SLC13A2, SLC13A3, SLC13A5, SLC16A10, SLC16A7, SLC17A4, SLC18A1, SLC18A2, SLC19A3, SLC1A1, SLC1A2, SLC1A7, SLC22A25, SLC22A31, SLC25A4, SLC26A3, SLC26A7, SLC26A9, SLC28A2, SLC28A3, SLC2A12, SLC2A4, SLC2A9, SLC35F3, SLC35G4, SLC38A11, SLC39A5, SLC3A1, SLC40A1, SLC41A2, SLC43A1, SLC44A3, SLC44A4, SLC47A1, SLC47A2, SLC4A1, SLC4A10, SLC4A4, SLC52A1, SLC5A12, SLC5A5, SLC5A7, SLC5A9, SLC60A1, SLC6A14, SLC6A19, SLC6A2, SLC6A20, SLC7A14, SLC7A3, SLC9A2, SLC9A3, SLC9A4, SLCO1A2, SLCO1B1, SLCO1B3, SLCO4C1, SLCO6A1, SLITRK6, SMIM11, SMIM22, SMIM24, SMIM31, SMIM32, SMIM43, SMKR1, SMLR1, SMOC2, SMPD3, SMPDL3B, SMYD1, SNAI2, SNAI3, SNAPC1, SNCB, SNTB1, SNX10, SOHLH1, SOHLH2, SORBS1, SORBS2, SORCS1, SOST, SOWAHA, SOX1, SOX11, SOX15, SOX2, SP5, SP8, SPACA3, SPACA4, SPAG11A, SPANXA2, SPANXB1, SPANXC, SPANXD, SPATA19, SPATS1, SPDEF, SPHKAP, SPINK1, SPINK13, SPINK4, SPINK7, SPINK8, SPMAP2, SPMIP11, SPOCD1, SPP1, SPRR2D, SPRR2G, SPRR4, SPTBN4, SRL, SRRM3, SRRM4, SST, SSTR1, ST18, ST6GALNAC1, ST6GALNAC2, ST8SIA2, ST8SIA3, STC2, STK32A, STMN1, STMN2, STON2, STRA6, STRA8, STRIP2, STS, STXBP6, SUCLG2, SUGCT, SULF1, SULT1B1, SULT1C2, SULT1C3, SULT2A1, SV2C, SVIP, SVOP, SYBU, SYCE3, SYCN, SYCP3, SYNE1, SYNPO2, SYNPR, SYP, SYPL2, SYT10, SYT13, SYT14, SYT4, SYTL2, TAC3, TACR2, TAFA2, TAFA5, TARM1, TAS2R38, TBX15, TBX4, TCEAL2, TCEAL6, TCF15, TCHH, TCHHL1, TCN1, TDO2, TEDC2, TENM2, TENT5C, TESC, TESMIN, TEX19, TEX35, TFAP2A, TFAP2C, TFF1, TFF2, TFPI2, TFR2, TFRC, TG, TGFBI, TGFBR3, TGFBR3L, TGM7, THSD1, TICRR, TJP3, TK1, TKTL1, TLCD4, TLX3, TM4SF19, TM4SF20, TM4SF4, TM4SF5, TMC3, TMC5, TMCC2, TMCO5A, TMED6, TMEFF2, TMEM100, TMEM125, TMEM132C, TMEM132D, TMEM139, TMEM151A, TMEM171, TMEM220, TMEM229A, TMEM238L, TMEM252, TMEM26, TMEM270, TMEM271, TMEM45A, TMEM52B, TMEM72, TMEM82, TMOD1, TMPRSS15, TMPRSS2, TMPRSS3, TMSB15A, TMT1A, TNC, TNF, TNFAIP6, TNFRSF11A, TNFRSF17, TNFRSF18, TNFSF10, TNFSF9, TNIP3, TNNC1, TNNI3, TNNT1, TNS4, TNXB, TOP2A, TOX, TOX3, TP53AIP1, TP53TG3D, TP63, TP73, TPH1, TPO, TPSG1, TPX2, TRARG1, TREH, TREM1, TREM2, TREML4, TRHDE, TRIM10, TRIM15, TRIM31, TRIM36, TRIM40, TRIM50, TRIM54, TRIM73, TRIM74, TRIP13, TRNP1, TROAP, TRPC5, TRPC7, TRPM3, TRPM5, TSHB, TSPAN1, TSPAN10, TSPAN12, TSPAN8, TTC6, TTLL6, TTR, TUBA3C, TWIST1, TYMP, UBE2C, UBE2S, UBE2T, UBE2U, UBL3, UBXN10, UCHL1, UCN2, UCN3, UCP1, UGT1A1, UGT1A8, UGT2A1, UGT2A3, UGT2B15, UGT2B7, ULBP1, ULBP2, UMOD, UNC13C, UNC5A, UNC5CL, UPK1A, USH1C, UTS2, VAT1L, VAX1, VAX2, VCX, VCX2, VCX3A, VEGFD, VGLL1, VIL1, VILL, VIP, VIPR2, VSIG1, VSIG2, VSNL1, VSTM2A, VWA2, VWA5B1, VWA5B2, VWA7, VWDE, VXN, WDHD1, WDR72, WFDC1, WFDC12, WIPF3, WNK4, WNT2, WNT3, WNT3A, WNT7A, WNT7B, WSCD1, WT1, XCL1, XK, XKR5, XPNPEP2, XRCC2, ZBED3, ZBTB16, ZC3H12B, ZDHHC19, ZFP42, ZG16, ZIC1, ZIC4, ZMAT1, ZNF114, ZNF280A, ZNF385B, ZNF469, ZNF474, ZNF536, ZNF540, ZNF69, ZYG11A
Column: peerj-08-8368-s003.xlsx-mRNA-Univariate_Cox_regression_analysis_results_of_mRNA_of_the_remaining_80_ESCC_samples
Caption: lncRNAs, eight prognostic miRNAs, and 66 prognostic mRNAs were identified in ESCC (P-value <0.05) (**Table S2**)  Univariate Cox regression analysis results of lncRNA, miRNA and mRNA of the remaining 80 ESCC samples  Click here for additional data file

Paper: PMC7017795
